Gene lists read by software from the paper's tables and supplementary files (Rummagene). Names were converted to human gene symbols, whatever the organism studied; row order is not kept.

Genes (1453): MAPK14, PLCXD2, DUSP22, EEPD1, ARHGAP31, WSB1, SUFU, ATG5, GRHL3, CDHR3, SLC39A8, NFIA, CEPT1, CCHCR1, HECTD4, RASGEF1A, SEZ6L2, SPATA13, F8, CYTH4, ZAN, DNMT3B, NRROS, KPNA7, ETV3L, IFNGR1, EDEM3, BCL6, RBBP8, C1GALT1, PLD4, SYCP2L, HORMAD2, BLTP1, TNS1, TSC22D1, ATG16L1, SLC22A11, SLC44A2, ITGAX, MAPK10, FAM167A, FBXL17, NCF4, LONRF2, GLIS3, IP6K3, ETV3, TTC28, LINGO1, C1QTNF6, LACC1, RORC, IL1R1, GRK5, MET, SRCAP, PTPRC, GPR183, CD86, GRAMD1B, LRIG2, HDAC7, TBC1D1, COQ8B, JADE2, KCP, ERI1, EDARADD, TRIM26, TMBIM1, FAM241B, CDC42SE2, ICAM5, SLC25A28, PTPRM, GABRB3, RBX1, PAPOLG, GNA12, TNFRSF14, PHLDB1, ERAP2, ETS1, MAPK1IP1L, ARHGEF12, DLD, HSPA1B, PHB1, KDM4C, FANCA, FUT2, RIPK2, GCKR, WNT9B, PRKCH, CCL19, SMAD3, PUS7, NAB1, NCOR2, PER3, PLCB3, RAB44, SPRED2, GRIN2B, CREG1, ABLIM3, EVI5, TCF7, POLR1H, ZNF652, INPP1, SLC12A1, ZNHIT3, ADAMTSL1, JAK2, PLA2R1, POFUT1, USP1, CEP170B, TMEM50B, VHL, TXNDC11, PCSK5, GNG4, XKR6, CTH, SERTM1, KCNJ6, RASGRP3, GZMB, ARID3A, TAGAP, RGL1, IL20RB, CMKLR1, HIP1, CPT2, CCL22, ANO4, SPEF2, PLAT, NEGR1, LAT2, CD48, TPO, GTF2I, SLC8A1, RBPJ, SETD1A, QTMAN, DEF8, LIMK2, NFKBIL1, TRIM71, BRD2, ARIH2, TDRD15, IFITM2, LRRC25, CERS3, NEU1, PLA2G5, AIRE, MGAM, TENM3, PRICKLE2, ALDH2, FAM76B, HSPA1L, ZNF366, NACC2, PPP1R10, LCOR, LTA, MARCHF1, UAP1, SLAMF7, XCR1, CLEC10A, OR9H1, TAF9B, KCTD6, TAP2, NPAS3, KMT2B, EGFR, RELN, PXT1, RGCC, SIGLEC5, OR2I1, FAS, SLC25A24, LILRB3, RERE, NCOA5, PPP1R1C, NFAT5, MSRA, PDCD5, TRIM14, REXO2, TP63, C1orf141, CABP1, CAMK1D, UBASH3B, SULT1A1, IL6, ADAM30, MAN1A1, TEX48, AQP12B, MIGA1, BAD, CASP10, CHD5, FAP, NR5A2, MERTK, SPC24, C14orf132, TYK2, PPBP, LEF1, PPP2R2B, DRGX, DDO, TRIM2, CD28, TOX, VEGFA, FCGR2C, PTGFR, RGS21, TMEM39A, ZNF568, RNF182, CNTN4, RBFOX1, TARBP1, UBE2B, PLEKHM1, YWHAG, PROCR, PANX1, SMG6, ITPR3, FRMD4A, TMEM244, PLAU, IL21, DEMA1, ATP8B2, MAZ, CENPO, PRPS2, HLA-F, PDHX, BMAL1, CYTH1, NFKBIZ, LURAP1L, TNFRSF13B, CCNL2, ELF1, IL21R, PRDM16, MST1, OR11H7, CRTC3, TMEM235, OSMR, NCOA2, IPPK, CREBL2, DRC5, RAD51B, MESP2, SH2D2A, MTG1, TRIM15, CFAP263, ALPK1, TSFM, LRRC56, CCR4, ADCY7, NOS2, RPS6KB1, SLIT1, ZFP57, IL10, CD69, CHD9, PSTPIP1, USP18, C20orf202, RPS26, BTNL2, NUAK1, MARCHF7, TBX21, GP1BB, RMND5A, C4B, NMNAT2, BACH2, BLK, GUCA2B, ZNF804B, MYL2, TRHDE, PADI1, GALC, IQCN, TAPBP, TLR2, RNF186, ALPK2, AGBL2, FMN2, ERG, TNFRSF11A, NFKBIA, CD27, CELF2, PLA2G4A, MACO1, PRKG1, DRAP1, MYO5C, LCAT, CCRL2, KDM4B, NSF, SH2B1, SLC25A26, MAMSTR, FOS, NEURL4, SYN2, AFF3, FAM171A1, FASLG, RTEL1, TET2, CFB, PID1, PKD1, SPMIP7, IKBKB, CHSY1, ASAP2, ZFHX3, MUC21, CELSR3, PSG1, DAG1, INSL6, TNFRSF11B, LMBR1, FCRL1, PDZRN4, ELL, GALR1, BACE2, PCDH8, RNF5, CIITA, TNFSF15, ILF3, FCRL5, LTBP1, DTNB, SAMD12, BTBD8, HLA-B, AIFM2, FCRL3, CD37, TRAPPC11, TOP3A, ZSWIM6, RTKN2, TRAF6, C1QL1, LYZ, RAB5B, SCN10A, BCL2L14, EAF2, CXCR5, CNTN5, PADI4, THSD7B, VANGL2, COG2, SLC15A2, NDFIP1, ICOSLG, EHF, CAMK2A, BOD1L2, TEAD2, MYRF, SNX20, CYP27B1, TM2D3, LRRC34, NRCAM, RAD50, NXPE1, PLEC, THSD7A, SLC16A10, TNIP3, ATXN1, DDAH1, BTN2A1, COL13A1, IKZF3, PGAP3, MORN1, PLEKHG5, SYNGR1, MUC22, MAST4, KATNAL1, PHF19, HLA-DRA, GLI3, ADAM15, MTHFR, LRRK2, GPA33, INTS11, RGS22, CIMIP7, KLHDC8B, CXCR1, KIF21B, GRP, GATA4, SLC7A10, ZSCAN23, IL19, BTRC, NPHP1, PLAC8, FBXL13, CPVL, NEDD4L, AFF1, RABGEF1, CERCAM, DMRTA1, IFITM3, FBN2, CCL2, SLC44A4, TLR4, FAM107A, CHRNA1, SLC2A4, PXK, CDH1, MFHAS1, HLA-DQB1, TRPS1, IQCB1, SEMA6D, ELAC1, FBXL20, STAT4, GRB2, ZNF627, OAS1, OS9, USP34, RAP1A, MAPK1, ZBTB38, SERPINB6, SIRAL2, LDB2, TNFRSF1A, PHACTR3, RALGPS2, HS3ST1, IRF4, SBK1, ZFP90, CAPSL, SLC9A4, ZBTB46, SYSRN, PVALEF, POP7, IL2RA, CDC14C, AGER, DR1, ESPN, IFIH1, FIBP, SEMA6A, GTF2H4, NUPR1, MICA, POM121C, CBLN2, NEK5, CASTOR1, GPR35, ACOX2, MYNN, RDX, LPIN2, OAS3, LIMK1, MAGI3, PNPT1, IL18R1, ADPRH, HMGN4, GPSM1, SIDT1, ST8SIA4, C1QTNF12, TRIM42, BCL2L12, PTPRO, PLPP3, R3HCC1, SMIM29, SNAPC4, INS-IGF2, INKA2, APOM, ANXA3, PSORS1C2, SPATA31H1, LCE3B, PRDM1, ZNF679, NCF1, RAVER1, GSDMB, SDC2, PADI3, IL6R, POU2AF1, IRF8, LIPG, TNFSF8, PRR3, KCNB2, CNRIP1, LEKR1, REL, PDE4A, OR5V1, FOSL2, LAMC1, PRTN3, C16orf96, CLDN23, ZSCAN12, NKAIN3, TOMM7, CPXM2, MMEL1, PPFIA3, PPARG, GLYAT, PITPNM2, SERPINA1, PTCD2, DKKL1, NCOA1, NUCB2, DPP6, VCAM1, STMN3, PRXL2B, TTC34, SS18, DENND3, ACOXL, ATP6V1C1, PPP5C, SMAD1, SIRPG, CD226, KCNN2, ZGPAT, BATF, MGAT5, IL12RB2, CDKN1B, RSBN1, IKBKE, OLFML3, NXPE3, GLDC, BTN3A1, GLT1D1, COL11A2, FDX2, HORMAD1, CBFA2T3, HTR3A, CCL21, EXOC6, ITLN1, CSF2, UCK2, TMEM114, KIF1B, FBXL19, NAV2, CDH23, TBC1D8, LSP1, CTSH, LPIN3, DLGAP1, TOX2, PTGIR, CLCA2, LHX2, HDGFL2, ZMIZ1, RALY, RFT1, CCR6, DOT1L, FAM216B, JPH3, TSBP1, RMI2, CDC42EP3, LAMC2, TIMMDC1, VARS2, MEOX2, MEF2C, FERMT1, SMOC2, IFNGR2, TPCN2, MACROD2, FARP2, CCR3, C6orf15, BPIFB4, DCTD, DAD1, SPIN3, KCNQ4, GRHL2, FKBP5, CACNA1I, ZBTB7C, HLA-DMB, BMP3, KSR2, ZBTB34, POM121L2, TLR7, HLA-DRB1, PUSL1, SRRM4, VAT1L, CDK18, SPDEF, GDF15, GRM7, PINX1, MLANA, PHYKPL, C5, TMEM116, CELA3B, MEFV, NCKAP5, SFMBT2, STAG1, ABHD17C, GLTPD2, FNIP1, BCL2L15, SIRPD, ETV7, ACTA2, ICOS, MSI1, CCDC136, TNF, ATP8B1, SMTNL2, GBA3, MPO, TASL, SLC60A2, CLIP2, ADCY3, RPS9, ITGAM, SYT16, SHISA9, SCT, MAP2K4, HLA-DQA1, TSPAN14, CRB1, PDE2A, KALRN, IL17REL, PLCG2, BANF2, CD244, CD40, GPR65, SPATA31F1, ALDH5A1, ASB3, HTD2, CMC1, IL27, RNLS, PPIL4, HAPLN4, PREX1, SFTPD, HHAT, PTPRD, SVIL, RPH3AL, HLA-DPA1, PPCDC, TC2N, CCND3, PTPRH, TSLIG3B, SUOX, CLNK, ZNF76, EDIL3, C12orf42, ATP6V1G2, TMEM86B, UBE2V2, REEP3, ZNF433, SMO, MAP3K7, WDR46, CYSLTR2, SMAD7, PABPC5, OPCML, DCTN3, MECP2, CX3CR1, RAB23, NSMCE2, HLA-C, DNMT3A, TMEM50A, GPR174, NOL4, TXNDC16, FYN, GRIK4, TMEM170A, TM2D1, LTBR, ARMC3, PSMB8, SLC9A8, TMEM47, SPDYE3, ALDH1L1, MYO5B, SEMA5A, MANBA, AP5B1, CTLA4, RXRB, TMEM179, EMSY, GPR18, ZPLD1, SLC22A5, FCGR2A, ATF6B, TMEM131, COG6, IL23R, ERBB3, DAP3, SERINC5, CFH, ZPBP2, RGS10, PCLO, RTF1, MEF2B, GRID2IP, HIPK1, IL10RB, DAP, PRRX1, CAVIN1, CPAMD8, DUSP7, BIN1, SCGN, SH3BP2, CYP24A1, CR1L, SGCD, ATXN2, FLACC1, YDJC, CCR7, RARB, AHNAK2, CAMK2G, PKIG, CWC22, KLRG1, ADO, FRMPD2, BRAT1, RING1, SATB2, SSTR5, PTTG1IP, LDHD, DCLRE1B, CSF2RB, GTF2H1, SLAMF8, TMEM174, CDHR5, JAK1, KEAP1, PUS10, RREB1, ARL14, C2, TRAFD1, CTTNBP2, MAF, LRRIQ4, DRAM1, PDHB, PPP2R5C, COPS8, MARS2, ADAMTS12, NELL1, NOTCH4, IRF3, PKIA, IFNAR2, IRF5, RPS18, JDP2, IL33R, HLA-DQA2, GSDMA, MTF1, NOTCH1, POU5F1, GRM5, PLGRKT, NOTCH2, GALNTL6, FUT1, CENPU, MAGEC2, SCUBE3, CLSTN2, CD200, CD83, TRPM3, B3GNT2, ADAMTS6, SLC68A1, SETBP1, FBLN7, MS4A10, ITGB3, PAXIP1, GCH1, PADI2, IFNLR1, IRF1, SLC2A4RG, CARD11, LST1, NRG3, CLEC1A, GIGYF1, RIN3, RPL3, GYPC, NFKB1, ASAP1, PHACTR2, ATF1, TRIM39, TMEM132C, KLF3, POT1, MB21D2, GABBR1, DUSP16, FLI1, CACNA2D1, AAMDC, GLS, DLGAP2, CTNNA3, TMCO4, MRGPRE, TLR3, FRMD5, BUD13, MPIG6B, ALK, IL22RA2, GTF2IRD1, DOCK8, SOX5, NKX2-3, RPS6KA4, ADGRL2, CCN4, EPHB4, CASP7, ZNF629, MXI1, MSH2, SPRY4, VTI1A, RUNX3, HLA-DOA, MAGT1, PFKFB3, ZSCAN16, LYST, RELA, INAVA, SLC43A3, IRF6, SAMD5, CSMD1, PRKCQ, HDAC9, NDUFA10, RPP14, NPHP4, ZNF521, CXCL13, NTRK1, LRRTM3, VTCN1, CSGALNACT2, RHOH, PGBD1, USP31, ARHGAP26, BOLL, IL7R, RNASET2, STK10, PDE1C, CLEC2D, SAE1, OR4A15, SLC1A2, ARHGEF3, PPP3CA, ATP6V1G3, CD80, ARL11, SP140, ANGPTL5, ARAP1, CD6, PPP2R3C, QRFPR, TRIM49, TYR, TMEM187, SFTA2, RGS1, ANK2, SYVN1, ZNF438, MLN, ZNF831, OR5B21, MAPKAPK2, KCNH7, NLRP11, TNS3, FCGR3A, SULF1, HLA-DOB, TRIL, MYBPC3, ZKSCAN8, COL19A1, ILRUN, SH3PXD2A, SYNPO, FAM241A, SLC29A3, ZFP36L1, SBSPON, COX19, SYNGAP1, ZNF316, NEK6, C10orf67, PLXNC1, DUSP29, FAM194C, EFEMP2, CFAP45, SDF2L1, TNFAIP8, TMC2, SLC2A13, GPANK1, PTCHD3, PRDX5, MICB, TRAPPC10, ZHX3, PSMA6, LSAMP, CCL20, EBLN1, TWF1, IKZF4, FSTL4, CBLC, PRICKLE1, TRAF3IP2, TEX51, MYL4, GRB10, RIT1, SSBP4, CX3CL1, SYNPR, IKZF2, ACO2, ICA1, CHST12, TNIP1, RABEP1, TRAF1, TCP11, FPR1, PRSS54, MALT1, TTC33, TENT4A, CYCS, CREM, ANKRD16, CLYBL, LAMB1, WHR1, BRINP1, CTIF, EYA1, SPATC1, TSLP, SAMD9L, LBH, C11orf21, SLC35F4, IL1R2, SLC34A1, RETNLB, NOLC1, PHTF1, ITGB8, EDEM2, VMP1, GPR19, DPP4, FCGR2B, SLC22A23, THADA, ERBB2, TEF, CARMIL1, CRK, SLAMF6, CUEDC1, ANTXR2, VSTM2B, CDYL2, MCTP1, RASGRP1, SBNO2, LRIT2, FANCL, CPEB4, LILRA4, FNDC3A, GNG2, MSH5, MYO16, IL12A, RSPO3, PHC2, UPP1, AHR, FCHSD2, NOD2, DCHS2, BLTP3A, DTWD1, TSEN2, IRF7, CDK12, ZBTB40, CCNY, NAA25, CCL7, DENND1B, INSL4, MDFIC, ADAD1, TEC, CARD10, LITAF, CCDC88B, IRGM, GBGT1, EOMES, SMURF1, INS, KSR1, NCR3, HACE1, TGFBR2, JAZF1, EHMT2, SUMF1, NLRC5, CDH3, SH2B3, DNASE1L3, AIF1, IL2, KCNIP1, ABO, MAPKAPK5, ARHGAP18, FOXP1, IFNA14, FOXO3, PLEK, PHKG1, SLC9B1, LCN6, ELP3, NTN1, NTNG2, TRAF3, TXK, IPCEF1, VSX2, ZBTB9, SPPL3, BTN3A3, UNK, SMIM31, RPGRIP1L, PBX2, MOG, TGFA, CHP1, TNXB, STAT5B, CCL11, PLCL1, B3GALT6, CPNE5, MAP3K8, TNRC18, PDGFB, C17orf67, SLC6A16, GPC5, RPAP2, SCAF11, SLC17A2, SIAH3, SLA, MIEN1, GPSM3, ABHD8, KLF12, SYT1, GATD3, TBX6, OR2H2, LUZP2, CPT1C, DEAF1, SLC25A19, ETV6, ABHD16B, HERC2, MACIR, ZSCAN9, ANLN, TG, HLA-DRB5, DPH5, IFNAR1, HIBCH, BSN, AHI1, DCBLD1, DENND1A, CNTNAP2, FMR1NB, EPHA4, CLN3, NOL4L, L3MBTL3, SYNDIG1L, ZKSCAN3, RPS20, ACTR1A, RTL6, FBXW8, UBE2E2, HGFAC, RORA, NR1D1, IZUMO3, PDE4B, RIC8B, NAV3, PRSS16, PSORS1C1, MFSD6, CRTAP, EGFL8, EXD3, VDAC1, ZSCAN26, DGKQ, KAT2A, ARID5B, PPA2, SLC13A4, HLA-DPB1, VAV2, JMJD1C, SLC15A4, SLC6A9, BANK1, ZNF774, EFNA4-EFNA3, WDFY4, TNFSF4, P4HA2, PDE10A, TMEM151B, ANKRD55, GPR78, DDA1, KLRC4, TRIM31, AXDND1, CPA4, FLT3, RPS6KA5, PRR15L, SGSM2, PDE8B, TPRA1, PPARGC1B, NCF2, HLA-DQB3, RNASEL, MALRD1, C4orf17, ANAPC4, SGIP1, GIMAP6, RFX6, OVOL1, PNKD, CDH13, EEF1AKMT2, SFMBT1, ZC2HC1A, PHRF1, CDK5RAP2, TERT, SLC6A15, RNF19A, SORCS2, TNFAIP3, LRRK1, TNIP2, GPBAR1, IL12B, IMPG2, IL18RAP, GAL3ST2, FCAR, C3, PIK3R5, NLRP1, ITGAV, GP2, SDK1, CUL1, GATA3, KRTCAP2, TMEM106B, TNFSF14, IKZF1, DIPK1A, SCUBE1, TFCP2L1, COL5A1, F5, PLD2, SLC17A1, HLA-DQB2, KIT, KLF2, ACAD10, IPMK, MICAL2, ACAP1, CDH18, MPV17L2, MUC19, DAPK2, PDK1, RNF220, DPF3, FAM193A, CRYZL1, H4C8, OBP2B, SRRT, HLA-DMA, OTUD3, SMC1B, MPHOSPH9, GFI1, SLC17A3, FKBPL, HIVEP3, MAML2, OLFM3, KIR3DL2, UBE3D, CYP21A2, MANEAL, SIPA1, NECAB2, TIMD4, KLF6, UBE2L3, IFI30, GMCL2, NUBPL, CARD9, MFN2, FGF12, ZDHHC23, SOX8, CCR2, CUL5, EGFL6, GABRA5, H2BC15, IL2RB, SKAP2, SORCS3, TUBD1, NKD1, PRR5L, LZTFL1, PARP6, SCAMP5, MEI4, STK11, SMYD3, VPS37C, GSAP, ZNF689, SLC9A9, DAB2, LY75-CD302, CD58, CBLB, TMEM258, NFATC1, PARP12, SLAMF1, ABCB5, NSL1, BBIP1, TSHR, TGFBR3, HUNK, KIF5A, SEC61G, PLB1, DSE, GABRR2, NADSYN1, RCAN1, PHGDH, FEN1, TET3, TMEM8B, TICAM1, IL1B, LAMA2, UQCR10, TLL1, IQCJ-SCHIP1, RASIP1, IL1RAPL1, PPARD, FAM120B, CYP4F8
Column: media-8.xlsx-Sheet1_Overlap_JTC_vs_risk_gene-Unnamed_2

Genes (1635): AMOT, RPS6KC1, TOP2A, SLC10A7, ROCK1, LIMD1, BOP1, HAUS6, EPB41, EMD, MYH9, LUZP1, EXOSC4, PTPRK, RPGR, DDX19A, PGM2L1, SIT1, CCDC47, TRIP12, METTL21A, TLN1, TXNDC17, CARMIL2, IFT25, SQSTM1, AAAS, AGL, FLII, AIMP2, EXOSC9, GMPS, DNAJC7, RPIA, CAND1, CUL4B, GIT2, GORASP2, GAPVD1, ARL6IP4, OCRL, PRPF19, SLC20A1, SRPK2, GRK2, YTHDF3, CCT3, NCAPH, LMAN1, ARFIP1, RAB2B, HDLBP, KTN1, CDC50A, GGA3, PDCD6IP, DHFR, APOBR, CYLD, RPRD2, ARAF, SHMT1, SMC6, TANK, OSBPL5, EXOSC7, SPEN, LAMTOR3, SNRPF, MIOS, YWHAH, GOLGA5, DVL2, CDK5, PSME4, MRE11, YWHAE, HSD17B12, TCP1, MCMBP, STRN3, TUSC3, ACOT7, ERBIN, RUFY3, ATG4B, STT3B, RETREG3, RAB43, PACC1, VIPAS39, SF3B1, XPO1, PSMC4, PSME2, CKAP5, SQLE, ANAPC7, PRKCA, SMU1, TANC2, ELP1, SF1, STAG2, SLC1A5, PKN1, NUP35, FANCI, SASH3, WDR20, MGA, NCK1, ARHGAP45, MYH14, NELFB, TBK1, GOSR1, FAH, RNASEH2A, XRN2, PARD3, PSMD3, TOR1AIP1, TBL3, PCNA, USP24, EDC3, NCBP1, RPLP0, EIF5, AFG2A, LCP2, APPL1, MAP4, WASF2, AP4E1, PSME3IP1, NAP1L1, PARP10, TPD52L2, NDRG3, SIPA1L3, ARHGEF6, TOP2B, TMOD3, SRPK1, TBCE, UTP15, NUP98, STMN1, PPFIBP1, RBBP7, RTN4, NUP107, WASF1, DYNC1I2, CBFB, KIF16B, TULP4, GLG1, GPS1, PARP1, EIF3I, SPART, PRPSAP2, ERO1A, PRKAA1, EMC3, SPAG1, IGBP1, CLCN3, EHBP1L1, GIMAP7, CLINT1, ACAT2, LSM2, DIS3, GNPDA1, ARHGDIB, MDC1, NIT2, RECQL, SYAP1, SIGIRR, STRN, FUBP3, GFPT1, CCT2, SEC61A1, DCAKD, SLK, EXOSC8, FHL1, YWHAQ, ORC3, PSME1, RBBP6, PSMD8, NAA50, DEF6, LCK, RSPRY1, NEDD8, PPME1, GPHN, DNMT1, MIS18A, LRP6, SEPTIN1, HGS, MYBBP1A, CNP, PLEKHO2, RNH1, NEDD1, DYNC1H1, MAPKAP1, GAPDH, PES1, CDKN2AIP, OGFOD1, MON2, DDX47, YIPF5, PGLS, SNRPA1, HEG1, ARL1, CRNKL1, MGAT4A, FAM120A, CDK2, EIF2A, OSBP, GCLC, JMY, TRRAP, GSPT1, SLC9A1, MAGOHB, CRLF3, IST1, CMPK1, DDB1, MPDU1, ZZEF1, TBC1D15, SHTN1, MGAT2, RANGAP1, UFSP2, BORCS6, DCPH1, XPNPEP1, HACL2, SPATA2, HNRNPM, METTL16, PPP1R18, NOP56, NCEH1, RTRAF, DKC1, ABCF3, RRP1B, IMPA1, IKBKG, CNOT12, ZDHHC18, CD2, CHD4, ARL13B, AHCTF1, TMEM109, KIF13B, SRA1, EIF2S2, EIF3B, SMAD2, BRIP1, RAC2, ESYT1, XPO7, NOL10, SEPTIN7, AARS1, ABCC1, SRPRA, DIMT1, ZMPSTE24, KIRREL1, MAN2A1, PDLIM5, RAB6A, DRG1, ROCK2, PFDN2, RANBP1, ARPC1B, EP400, GAMT, FUBP1, RRP7A, AKAP10, STX5, PLEKHA5, SLC30A5, NXF1, ATP6V0A2, TALDO1, SSH2, DENND11, PSMG1, MDH1, RABL3, ATL2, SMPD4, BIN2, CC2D1B, PRP4K, ALG5, PRKCSH, MOB3A, ATP6V0A1, ARHGDIA, POP4, DENND1C, ATG2A, ABCE1, ZFYVE16, ZC3H15, FGD3, CDC27, DYNC1LI1, NOMO2, OSCP1, PSIP1, RFX1, RICTOR, RHOG, ARL4D, POGZ, PGM2, ASRGL1, SNX3, MOSPD2, RPS21, TOE1, PYCR3, DHX30, LNPK, CCDC43, GALNT7, HACD3, TIPRL, ARPC2, MARF1, USP6NL, BCR, VPS35, SRM, UBAP1, PTPA, CLCN7, NUMBL, BTF3, ERGIC2, ITGB2, TRAPPC12, KYAT3, TIAL1, ZFPL1, SNAP47, MPP1, OSBPL11, RALGAPB, LARP1, ARF6, PLK1, KIAA1549, VAV1, EPN1, OLA1, KCNAB2, DEPDC1B, FLNA, ARFGAP3, FYB1, USP15, GPAT4, SAFB2, PTAR1, NUDT2, ANKHD1, TAF1, RPS6KA1, ACSL3, RHEB, SEC61B, SUN1, PIK3C2A, SRPRB, ARHGAP1, ACTL6A, UBE4A, TRAF3IP3, GPRIN1, APBB1IP, ITCH, MTMR1, RAF1, ESRRG, PUF60, ARHGEF7, TRIM25, THUMPD3, PIK3C2B, SLC29A1, DNTT, RAPGEF6, ANKFY1, FOXK1, TDP2, FAM171A2, IRAK4, SYNRG, SRRM2, CARHSP1, NECAP2, ETNK1, STRAP, CACYBP, PAICS, OSBPL8, LGALS9, ATP13A3, TMEM222, ACSL4, ESYT2, STX18, LRRFIP1, FXR1, RCC1, HSP90AA1, NR3C1, PRKDC, ARHGAP35, ATL3, DDHD1, FANCD2, JPT2, CORO7, AP3D1, RNF213, RBM28, CNN2, TBC1D22B, FHOD1, PFN2, PRMT5, GALNT1, NUP153, EIF4B, TSC1, DDX24, RBM10, TM7SF3, NUMA1, USP10, EHBP1, FHIP2A, PLAA, NF2, GPN1, NARS1, CSTF2, CDC45, ARHGAP39, UACA, FAM135A, SLC38A2, VAMP5, HMOX2, TTN, STXBP3, ATG3, HCFC1, DHX36, RIC1, CAPG, USP39, ORC5, FAF1, SPTBN1, TACC3, VPS13D, VTA1, SEPTIN6, AVL9, HMBOX1, SAFB, ARFGAP2, SF3B3, NUP62, CARS1, HDGF, NSFL1C, AMPD2, EPHX1, EIF4E, VCP, TAGLN2, WDR75, ZFYVE9, CNOT2, ATP5F1C, CCZ1, CUL3, DPYSL2, TNRC6C, IPO8, LDAH, PAG1, PURA, CERT1, CD2AP, POLR2G, KDSR, WASHC5, SEC24B, RAB3GAP2, DERL2, CHMP2B, CUL2, MYG1, RAD21, HSP90AB1, CAP1, DHX9, PI4KA, DNAJC9, CHMP4A, CNST, RPAP3, VPS33B, BUB1B, LCLAT1, MCM6, ETF1, LPCAT4, LSS, TRAPPC9, EIF4E2, C2CD2L, AQR, PICALM, RAE1, RASAL3, LAMTOR1, UTP3, SRSF11, GLIPR2, XRCC6, ABHD13, TMX2, C2CD5, UBE3A, TYMS, LDHB, G3BP1, KAT7, EIF4A3, MDN1, HDAC1, MEN1, CDK5RAP3, ZC3H14, TMEM201, TTLL12, DTX1, DOCK2, NUP205, UBE2V1, EEF1G, NIP7, AHCYL1, PSMD13, TFRC, ZFYVE1, RACK1, RAB10, TBC1D14, CSNK2A1, RINT1, ILKAP, N4BP1, PRKAR2A, PLCG1, CPSF1, NAE1, ANKS6, BPTF, SSRP1, RNF121, ACLY, PTPN23, GNAS, EPRS1, KANK2, AP2A2, EPB41L5, DDX46, BUB3, HSPH1, LYPLAL1, TMPO, TRIM23, CLPTM1L, AP2M1, UNC13D, PDAP1, TMSB4X, CSE1L, SPTAN1, NIFK, SYNJ1, SMG9, EIF3J, PIGK, CIAPIN1, IPO7, MSTO1, EPB41L4B, NUDT21, KARS1, SMARCB1, DENND6A, DDX56, FASN, XAB2, ATP2B4, RGS12, UBIAD1, STK4, RRM1, KPNA4, PPP3CB, FLOT2, SIN3A, ARHGAP30, PEAK1, PTK7, TASOR, GRIPAP1, DIP2B, KIF5B, EIF3D, MOGS, HCLS1, RPN2, SF3A3, PRKAB1, CCDC124, SNW1, ATP11B, NDC1, TANC1, AAR2, ATXN10, TUBGCP2, RIC8A, SAR1B, ZNF281, CDV3, PLEKHA2, NME2, CCT8, SMAP2, MTDH, SLC12A9, ADA, EFHD2, CYFIP2, B3GAT3, EFTUD2, NUMB, FERMT2, COMMD10, USP14, LMNB1, SLC39A14, SYNJ2, GMIP, GPATCH1, PSMC3, RPLP1, TMEM87A, LARS1, KPNA2, AHNAK, WDR43, ARF1, TBC1D22A, POLR1G, VCPIP1, ARPC3, EIF2S3, SRP54, DBNL, AHSA1, TMEM209, RABGAP1, LOC102724159, ISG15, WASHC2A, SPRR1A, SCRIB, NUDC, SPCS1, GTF3C1, RUVBL1, RAB11FIP5, UFM1, YARS1, TNRC6A, SBF1, EIF3E, IPO4, NFATC2, BNIP1, DHX16, SLC20A2, SNX6, MIF, GIMAP1-GIMAP5, FARSA, GNAQ, PPA1, COPG1, CLASP2, TARDBP, WDR18, STRIP1, ENOSF1, SLC7A1, ATP1A1, GTF3C5, RPL12, CNNM3, AAK1, PSMA2, PSD4, TOLLIP, SEC23A, CYBC1, AP3B1, NCKAP1L, NUDT5, USP9X, ATP6AP1, CD82, MOV10, NANP, NUP93, NBEAL2, VPS13C, NBEA, ARHGEF18, ANAPC1, EIF2S1, SCD5, SEPTIN2, MAT2A, PDS5B, MAD2L1, SEC11A, ELP4, WDHD1, ILF2, MYH10, PIP4P1, CTNNBL1, DDX21, RANBP2, BZW1, CCNK, RAB7A, ABR, PFKL, SMS, CMTR1, CD1A, UTP6, PARG, SIRT2, CMAS, VIM, PARVG, FNBP1L, WDR12, TPP2, UPF2, EVL, SLC12A2, NUP42, RAB35, PCID2, SAAL1, ELMOD2, TMED10, ZW10, GBF1, LRP8, STK38, CSDE1, VAPA, SEC23IP, EEF2, PARP16, USP7, IGSF8, TECR, TBC1D10A, SPN, CSRP1, PECAM1, ST13, BSG, CWF19L1, CCDC88A, GPATCH4, PDLIM7, RB1, ARHGEF2, KDM1A, TAGLN3, PPFIA1, COLGALT1, MBOAT7, NUP50, EIF4G2, RAB9A, SORL1, SON, ANKLE2, NAPG, SEC23B, RPL10A, URB1, ATP2A3, PPP6R3, PAFAH1B1, MARCKSL1, PPAT, MAPKAPK3, XIAP, EXOC4, UBAP2L, AP3S1, ARL6IP5, LRRC59, UBA2, LDHA, NOC4L, SCFD1, DNAJB12, TKT, BPNT1, UBAP2, DNAJB1, SNRPB, HNRNPA0, SPCS3, YEATS2, TMEM184B, RNPEP, GCN1, SLC35G3, RCC2, IL2RG, IDI1, ALG9, PAPSS1, ZAP70, BRD4, ATP2C1, NONO, CASKIN2, STK39, PIKFYVE, U2SURP, VAMP7, EPHX2, KIF11, RAB27A, SAR1A, IPO9, ANKRD17, PREP, RPP30, TCF12, GNAI3, ALDH3A2, SELPLG, RER1, VPS16, LYSMD2, PPM1A, TFG, RPS3, ALOX12B, BRCA2, PIGU, TAF6, POLR2A, SPNS1, RSBN1L, YTHDF1, LZIC, RCSD1, MTMR6, PPIP5K2, CAPRIN1, STAM, RIPK1, MARS1, CCT6A, ABHD17B, PEX5, IFIT5, FMNL1, RABL6, ERCC6L, PPP1R15B, PIK3R4, JAKMIP1, PDLIM1, ELOA, RPA2, PCBP2, TRIP13, DHX29, SNRPD2, IARS1, BPNT2, SEC24A, NOC2L, GEN1, PCNP, WIPF1, CTTN, TBC1D10B, PSMC2, CSNK1A1, TMCO1, COPA, FDPS, PRDX3, BMP2K, NOP2, SCD, APEX1, RAB1B, RNF114, PAK4, RASA3, MAPRE1, DNMBP, RDH11, WIPI2, FIP1L1, MTOR, GNL1, TNFRSF8, PPP1R13L, NOP14, RAB11FIP2, GTSE1, RIF1, SNX17, XXYLT1, DPY19L1, ITSN2, MED23, RFC4, DCTN1, BRCA1, HAT1, SLC2A1, UGGT1, NPM3, CLTC, RP2, MSN, LSG1, ADAR, RPL11, C11orf58, SCAMP1, INTS3, CCNB1, CNOT11, ARFIP2, COPB2, DCK, INPP4A, ASPRV1, PABPC1, NUP133, CPSF7, EIF5B, SEC16A, STAMBP, SORD, GPI, ACBD3, MAN1B1, SRP72, GNAI2, ADAM10, TMED7-TICAM2, ARF5, GTF3C4, COTL1, TRAPPC8, CAPZA1, VAT1, PRPF8, COG1, PPP1CA, PRIM1, HSD17B11, DIAPH1, STX10, AP1G1, PCBP1, HS2ST1, CC2D1A, YKT6, XRN1, AHCY, PSMB5, ALG1, PEBP1, VARS1, PSMD6, LPCAT3, RPA3, MVB12A, ATP11A, YIF1B, ADRM1, PRKACA, LIG3, PRRC1, CD5, VBP1, PSMD11, NCOA7, WDR7, BRAF, TP53BP2, STIP1, CSTF3, HELLS, TMEM106C, PYGB, RAN, MMS19, CD81, SART1, PFAS, DCP1A, RAB3GAP1, EMC8, LBR, TBL2, MACF1, SLC1A4, STAMBPL1, GIT1, BET1, PHACTR4, PRPF6, PNP, TXNL1, PPP4C, SLC7A5, KPNA3, CTPS1, NUP214, CCDC117, ARPC4, ICAM2, SNX5, CISD2, PDCD6, SNRPE, RRM2, ARF4, RCE1, SLC30A1, SEC31A, STX12, ATP13A1, VPS8, GRWD1, NPLOC4, PTBP1, AP2B1, SND1, TTI1, RPS6KA3, PUM3, CBL, SLC30A6, TSN, PSMC5, BET1L, MAVS, UBE2J1, PRDX1, SUMO2, RPTOR, BUB1, UBXN4, LRBA, ENSA, ZNF207, IMPDH2, RASA2, NUP43, ARHGAP32, NCAPG2, ZNF598, UBA5, RRP12, CHTF18, GOLGA4, SOAT1, PDXDC1, HOOK3, ARFGEF2, BCL11B, RAB8A, SLC19A1, SLC35E1, MCM5, XPOT, LYAR, DOK1, ADD1, EIPR1, RALGAPA1, TXN, CAMSAP1, EMC4, PREB, RELCH, SCYL1, GOPC, JAM3, CDCA3, PCYT2, USE1, CHLSN, SLC6A6, USO1, TAF15, EIF4G1, GOT1, KIDINS220, EBAG9, KLC1, RUVBL2, ZC3HAV1L, JPT1, HSPA8, MPZL1, PA2G4, CAPZA2, CEP170, GNA13, ENAH, TTF2, SF3A1, EIF3F, CLGN, EPN2, DDX54, PGD, COPZ1, STT3A, SCPEP1, PNPLA6, CEP152, PPP4R3A, NUP58, AUP1, POM121, CD7, SNX29, NUDT16L1, NUDT1, DOCK9, PPP1R12A, GGA1, UCHL5, NHERF1, HSPA4, PKN2, CRYBG1, HUWE1, CFAP20, TMED8, SIPA1L2, SNAP23, ALG11, TNRC6B, RAP2B, EEF1D, VPS13A, PSMA4, SPTLC2, ISOC1, KIAA2013, WDR36, RAB18, TBC1D5, WARS1, ZNF148, TMED4, CNOT1, UBR1, RGPD3, ZYX, TARS1, NMT1, ITGB1, LMO7, SNRNP200, MARK3, NEMF, REPS1, SPAG9, UPF1, CEP85, USP16, GLO1, SV2A, YTHDC2, LMBRD2, NUP188, DCTN4, LYPLA2, SREK1, RNMT, TMEM97, KDM3B, SUPT16H, CAPN1, LPCAT1, USP5, VAPB, HNRNPF, BLTP3B, VPS26A, PLRG1, GART, MED15, MAP4K4, PALD1, DBN1, GAS7, BYSL, SMCR8, CHORDC1, TTK, SURF4, ARFGAP1, TAB1, SIPA1L1, RETREG2, SUGT1, NUP88, ACTN1, TXNRD1, PRPF3, RNF214, CDK1, INF2, MKI67, CUX1, SRP68, CORO1C, RBSN, COPG2, AP1B1, PLXNA3, MAPRE2, PAK2, SFPQ, GANAB, GBE1, SKA3, BIRC6, TRAM1, CAMLG, RNF34, CDC42, ITPR2, MRPS5, CD3G, TAB3, CHAF1A, HTATSF1, DHX37, RESF1, CHUK, SH3GL1, CPT1A, GSR, SSR3, KCNA3, ADD3, USP42, MADD, SNRNP40, RUFY1, RFC1, ARPC5, DHRS7, RAB11FIP1, NCAPD3, ATG2B, IP6K1, NAT10, XPO5, DDX3X, CEP350, PRDX6, GRAMD4, ARPC1A, AGFG1, CLUH, DAGLB, MYOM2, MEPCE, BRCC3, GYS1, CCT5, RSL1D1, IGF2BP1, TAPT1, WDR3, THOC2, RHBDD2, RAI1, STXBP5, DLG1, GLRX3, SNAP29, CHMP5, TASOR2, TMED5, NEK9, TCOF1, LIMD2, NCKAP5L, IPO11, SF3B6, SPG21, VEZT, SNX2, GSK3A, SLC4A7, IGF2BP3, SLC16A1, APBB2, SNX1, HDAC2, BAG2, BCAP31, STX7, NUP155, NF1, DPP3, COPS3, DGKA, API5, UBR5, LEMD3, LASP1, GOLGB1, EPS15, EXOSC10, CPSF3, YTHDF2, RUSC2, NBN, VPS53, NELFCD, GALNT2, AP1M1, STRN4, SH3KBP1, MAP1A, ACTN4, DNAJC13, GEMIN5, PPP6R2, ARID1A, STOM, USP32, CYP20A1, MAN1A2, DGKB, RASSF5, HELZ, UBE2O, EIF3C, USP47, CAD, GOLGA3, TSC2, FKBP15, SLC3A2, ZDHHC5, CD3D, NAA15, RALBP1, RUSF1, SEPTIN9, GNE, C1orf198, NCAPG, LMTK2, IFI16, TNPO1, ZCCHC3, PRRC2C, NCAPD2, AP2S1, EPB41L1, MTREX, DCPS, TUBGCP4, PRIM2, WDR1, AFDN, CCDC102A, MYO1G, EIF4A2, MARK2, SCYL3, OSTC, NOL6, EXOC7, SMC2, ERGIC3, CCDC88C, CLPTM1, ITM2C, SEC24D, RBM14, RUBCN, EEF1B2, RPS27, POLR2M, CNDP2, SEC22A, HTT, ENDOD1, DRG2, ECHDC1, TMED9, LLGL1, GRK3, PSAT1, UFD1, EIF3A, SMARCA5, TIGAR, CHD1, RNF7, SGPL1, SCYL2, FERMT3, TTC4, ABHD12, DDX18, QARS1, TMED2, EIF3H, TEX264, HPRT1, SLC12A7, CEP97, TSPAN7, CPD, INCENP, TM9SF3, RNASEH2B, NISCH, PPP1CC, COPS5, LSM14B, ELOC, TBC1D2B, AASDHPPT, ATIC, ASCC3, PSMC1, MCM4, SEC22B, OXSR1, RFTN1, PSMD2, CCT4, AP1S1, FAM114A2, LIN54, RAP1B, ATP6V1H, SNX27, ARHGAP25, SYMPK, GSK3B, NOL11, ADH5, EMC1, NCOR1, EHD1, ABCF2, PALM2AKAP2, KCNA2, CDS2, PDS5A, VPS37A, CHD2, MICAL1, CDCA2, CDK13, GDI1, HEATR1, TBCD, ESD, PLCB1, NAP1L4, EIF3L, GSPT2, AKAP8, DCUN1D1, PATL1, PGAM1, RAC1, GARS1, DOK2, PKP4, USP19, NUDCD2, BOLA2, SACM1L, NPC1, EIF3G, DHCR24, FER, TMED3, PPP6C, RARS1, UNC45A, RAB11B, PSMD12, STK26, CROCC, NBEAL1, ARL3, FAF2, RBM25, CD99, RAB14, ANXA1, PLEKHA7, CHMP7, PLIN3, CIP2A, SORT1, CCDC138, ARCN1, PDE3B, PPIG, CCAR2, CRACR2A, PPP6R1, MYO1B, TWF2, EPB41L2, TMEM165, TACC1, CHERP, SEC63, CUEDC2, YLPM1, NEK1, ITM2B, IPO5, STARD3, PRPF40A, ADSL, POLR2B, HMGCS1, RAB33B, SF3B2, MOB1A, ANKRD28, ZDHHC20, BRI3BP, SEC24C, PPP2R5D, MPG, DDX1, RD3, FAM111A, SMARCD3, ABHD16A, TTC1, ATP11C, WDR44, DDT, ACTMAP, PTPN6, KNL1, ORAI1, STAU2, EDC4
Column: media-8.xlsx-Sheet1_Overlap_JTC_vs_risk_gene-Unnamed_3

Genes (29): DOCK10, FLNB, CSNK2B, SWAP70, KPNB1, PTK2B, IQGAP1, NFKBIE, AKAP11, LPXN, EXOC2, FLOT1, NCK2, SENP1, ABL2, CHMP4B, ARHGAP15, LCP1, ITGA4, FNBP1, NUP210, EPS15L1, ARRB2, TAOK3, ACTR2, ARHGAP4, CIT, TNPO3, TNPO2
Column: media-8.xlsx-Sheet3_STRING_analysis_protein-Unnamed_1

Genes (29): THEMIS, CSK, RGS14, CD247, CD3E, PSMD14, ITK, TRAT1, VAV3, ITGAL, SKAP1, PSMD1, ZAP70, CD3G, UBLCP1, ICAM3, TAP1, HLA-A, UBASH3A, KIR3DL3, LAT, SHC1, HLA-G, GRAP2, PTPN22, PTPN11, LCP2, PSMD5, PSMB9
Column: media-8.xlsx-Sheet3_STRING_analysis_protein-Unnamed_2

Paper: PMC11760797 (part 6 of 6)
